Paper: PMC9618712
Source: Rummagene, which extracts columns of genes from supplementary tables. Genes are given as human symbols even where the study used another organism, and not in the table's order.

Column: fgene-13-1032572.nxml--Primers
Caption: and high-expressed group by the threshold of each mark gene, which was presented in **Table 3**  The distribution of HF and normal individuals between the low- and high-expression groupHFIL10JUNKRASPPARGSTAT3TLR4
Genes (7): IL10, GAPDH, JUN, STAT3, PPARG, KRAS, TLR4

Column: fgene-13-1032572.nxml--Gene
Genes (6): STAT3, KRAS, IL10, PPARG, JUN, TLR4
